Paper: PMC10980733
Source: Rummagene, which extracts columns of genes from supplementary tables. Genes are given as human symbols even where the study used another organism, and not in the table's order.

Column: 41467_2024_47056_MOESM1_ESM.pdf-3-Unnamed_4
Genes (9): ARSD, CAPNS1, CD24, CLEC18C, LONP1, LRRC37A, MUC21, NBPF12, NOMO1

Column: 41467_2024_47056_MOESM8_ESM.xlsx-Neoantigen_variants-9_Gene_refGene
Genes (17): AFG2A, ARSD, CNGB3, DIS3L2, DPYSL4, GMIP, KCNN3, LONP1, MGAM2, OR13C3, RAMP3, SH2D4A, SLFN13, SUPT20HL1, TMEM117, TPGS1, ZNF516
